Source: Rummagene, which extracts columns of genes from supplementary tables. Genes are given as human symbols even where the study used another organism, and not in the table's order.

Genes (20): NPR1 GUCY1A1 PDE6D PDE9A NPR2 PDE5A PDE12 PDE8A ADCY5 ADCY3 GUCY1A2 GUCY1B1 ADCY6 PDE1B ADCY9 PDE1A PDE6G PDE7A PDE4DIP ADCY4
Column: 12987_2022_Article_335.nxml--Gene
Caption: these, and the 10 highest expressers amongst cyclases and phosphodiesterases are listed in Table **7**  Highly transcribed phosphodiesterases and cyclases choroid plexusPDE6DPDE9APDE6GPDE5AMyomegalinPDE12PDE7APDE8APDE1BPDE1AAC6ANPR-BAC9GUCY1B1ANPR-AGUCY1A1AC5GUC1A2AC4AC3

Genes (18): GUCY1A1 PDE9A PDE7A PDE6G PDE12 ADCY6 PDE6D PDE1A ADCY9 ADCY3 NPR1 ADCY4 PDE8A ADCY5 GUCY1A2 PDE1B GUCY1B1 PDE5A
Column: 12987_2022_Article_335.nxml--Alias

Genes (216): SLC7A5 SLC29A4 SLC7A6 TCIRG1 SLC6A8 SLC16A11 SLC2A1 ABCC1 SLC20A1 SLC6A17 SLC2A13 SLC44A1 SLC2A5 NIPAL2 SLC2A4 SLC38A1 SLC6A6 ATP10D SLC39A6 SLC9A5 SLC11A1 SLC24A4 SLC29A3 SLC5A6 SLC22A23 FLVCR2 SLC15A2 SLC24A3 SLC17A5 PDZD11 SLC38A3 SLC44A2 SLC10A7 SLC16A6 ABCG4 CDC50A SLC4A2 SLC26A11 SLC27A4 SLC2A9 SLC2A8 ABCA4 SLC10A6 ATP1B2 SLC19A2 SLC35F5 SLC22A7 ATP2C2 SLC16A13 SLC30A3 SLC4A5 ABCA9 SLC12A4 SLC30A1 SLC16A1 SLC41A2 SLC38A11 SLCO2B1 SLC26A7 SLC1A2 ATP11C SLC9A7 SLC43A2 SLC52A3 SLC22A15 SLC12A9 ABCC5 SLC12A3 SLC26A6 NIPA1 SLC26A2 SLC28A2 SLC5A5 ATP1B3 SLC12A6 ATP2A2 ATP9B SLC22A8 ABCC6 SLC66A2 SLC22A17 SLC4A7 SLC7A1 SLC16A3 SLC20A2 SLC39A5 SLC5A9 SLCO1C1 SLC31A1 SLC4A3 ABCC9 SLC12A7 SLC10A3 SLC8A1 ATP7A ATP2B2 ATP8B2 SLC6A9 ATP2B1 ATP1B1 SPNS2 ABCB4 SLC28A3 SLC26A8 SLC39A14 SLC3A1 SLC45A4 ATP8A1 SLC22A5 SLC6A1 ATP1A1 SLC13A4 SLC66A3 SLCO2A1 ABCB6 SLC39A10 ATP10A SLC30A4 SLC26A1 ABCC8 SLC2A10 SLC23A2 SLC15A1 SLC39A4 SLC47A1 SLC27A1 SLC43A3 SLC9A1 SLC35G3 SLC31A2 ABCG2 SLC38A2 SLC16A12 SLC4A1 SLC29A1 SLC39A11 MFSD2A ATP11A SLC44A3 SLC6A13 SLC38A6 ABCC4 SLC4A11 SLC35G1 SLC13A3 SLC11A2 SLC5A2 SLC16A7 SLC39A3 SLC6A15 SLCO3A1 SLC16A8 SLC4A10 SLC30A5 SLC9A9 ABCA7 SLC16A10 SLC52A2 SLC24A5 SLC36A4 SLC44A4 SLC39A12 SLC7A8 SLC4A4 SLC7A10 NIPA2 SLC1A3 ABCA2 SLC60A2 SLC36A1 ABCG1 ABCG5 ABCA5 SLC39A8 SLC16A2 SLC19A1 SLC1A4 SLC67A1 SLC39A1 ABCC10 SLC41A3 SLC39A9 ATP2B3 ATP1A2 ABCA1 SLC18B1 ATP8B4 ANKH SLC2A12 ATP4A SLC50A1 SLC9A6 SLC12A2 SLC3A2 SLC1A5 SLC49A3 SLC38A7 SLC29A2 SLC46A1 SLC4A8 SLC7A7 ATP11B ATP9A ATP2B4 SLC6A20 XPR1 SLC41A1 SLC7A2 SLC7A4 SLC60A1 ABCA3 MAGT1 SLC61A1 FXYD1 ATP7B NIPAL3
Column: 12987_2022_335_MOESM1_ESM.xlsx-Sheet_2_Transporters-pumps-Unnamed_1
Caption: the choroid plexus transcriptomic profile, we compared that obtained from the rat (Additional file **1**)  Additional file 1. Lists of RNAseq data

Genes (145): ATP2A2 SLC44A3 SLC9A1 SLC5A9 APCDD1 SLC49A3 SLC41A2 SLC10A7 SLC12A2 SLC16A12 SLC4A10 ATP10D SLCO2A1 ATP2B3 ATP2B2 SLC13A3 SLC35G1 ATP9A SLC7A4 SLC44A1 SLC30A3 NIPA1 SLC16A2 XPR1 SLC13A4 SLC38A7 SLC12A6 SLC47A1 SLC38A6 SLC30A5 SLC5A2 SLC67A1 SLC16A10 SLC16A11 SLC9A7 SLCO3A1 SLC24A5 SLC12A7 SLC9A5 SLC1A2 SLC60A1 SLC46A1 SLC26A11 SLC39A6 SLC4A1 SLC29A1 SLC6A1 SLC31A2 ATP10A SLC20A2 SLC4A4 SLC16A13 SLC39A11 MFSD2A SLC19A1 SLC1A4 NIPA2 SLC22A23 SLC1A3 SLC60A2 ATP8B4 SLC27A4 ATP11B SLC24A4 MBD1 SLC6A6 SLC6A17 SLC38A2 SLC3A1 SLC23A2 ATP8B2 SLC4A3 SLC26A1 SLC2A5 SLC15A1 SLC38A11 SLC36A4 SLC39A8 SLC66A2 SPNS2 SLC50A1 SLC22A8 SLC39A12 SLC2A12 ATP9B SLC2A1 SLC52A3 SLC22A7 SLC8A1 SLC39A14 SLC29A3 SLC29A2 FLVCR2 MAGT1 SLC39A10 SLC15A2 SLC7A7 SLC9A6 SLC6A20 SLC28A2 SLC39A1 SLC30A4 SLC44A2 SLC26A2 SLC39A5 ATP2C2 PDZD11 ATP2B4 CDC50A SLC12A4 SLC5A6 ATP11A SLC35F5 SLC41A3 SLC39A9 ATP8A1 SLC28A3 SLC16A7 LAT2 SLC29A4 NIPAL3 SLC27A1 SLC38A3 ATP2B1 SLC5A5 NIPAL2 SLC22A17 SLC44A4 SLC6A15 SLC66A3 ATP11C SLC2A13 FXYD1 SLC2A4 SLC12A3 TCIRG1 SLC4A8 SLC43A2 SLC24A3 ATP7A ABCG2 SLC22A15 SAT1 SLC30A1 SLC9A9
Column: 12987_2022_335_MOESM1_ESM.xlsx-Sheet_2_Transporters-pumps-Unnamed_2
Caption: the choroid plexus transcriptomic profile, we compared that obtained from the rat (Additional file **1**)  Additional file 1. Lists of RNAseq data

Genes (88): CACNA1G KCNT1 TRPM4 GRIA4 P2RX1 KCNJ13 CLCN4 KCNJ8 KCNK13 KCNK5 GRIN3B KCNS1 HVCN1 PANX2 GRIK4 GABRG3 P2RX6 CACNA1C TRPM7 KCNK1 KCNK12 KCNG1 P2RX3 GABRD CACNA1H GJA1 AQP1 KCNS3 MCOLN1 ANO1 TRPM2 ORAI2 CLCN3 PIEZO1 AQP11 TRPV4 CACNA1A GJA4 GJB2 CHRNB1 KCND1 ORAI1 PKD2 ORAI3 AQP4 CLCNKB KCNJ10 KCNA1 GRID1 TRPC6 CHRNA4 KCNK3 TRPM3 TRPC3 CLCN6 GJA5 PIEZO2 HCN2 CLCN2 KCNG2 CACNA1D KCNJ11 KCNC3 KCNJ14 PKD2L2 GJC1 KCNK16 CLCN5 KCNA5 KCNH1 ASIC2 GABRR2 KCNN1 KCNN3 GRIK5 P2RX4 KCNQ1 P2RX7 GJD3 KCNJ12 KCNB1 KCNJ15 KCNH2 KCNJ2 KCNN4 KCNJ4 GJB6 TRPC1
Column: 12987_2022_335_MOESM1_ESM.xlsx-Sheet_3_Channels-Unnamed_1
Caption: the choroid plexus transcriptomic profile, we compared that obtained from the rat (Additional file **1**)  Additional file 1. Lists of RNAseq data

Genes (57): HCN2 KCNK5 KCNA1 CACNA1C AQP11 KCNK13 KCNK1 P2RX3 KCNN1 KCNS3 ASIC2 ORAI3 KCNC3 KCNA5 P2RX1 KCNG3 MCOLN1 P2RX6 AQP1 KCNG2 KCNN4 KCNK3 GRID1 CLCN5 TRPC6 TRPM3 ANO1 KCNK12 PKD2L2 GJD3 KCNK16 KCNG1 TRPM2 TRPC3 CLCN4 KCNN3 PKD2 ORAI1 CLCN3 KCNV2 GRIA4 KCNJ4 KCND1 TRPV4 P2RX7 TRPM7 KCNT1 AQP4 ORAI2 GRIK5 CHRNA4 GRIN3B P2RX4 TRPC1 GRIK4 TRPM4 KCNJ12
Column: 12987_2022_335_MOESM1_ESM.xlsx-Sheet_3_Channels-Unnamed_2
Caption: the choroid plexus transcriptomic profile, we compared that obtained from the rat (Additional file **1**)  Additional file 1. Lists of RNAseq data

Genes (212): TCIRG1 SLC36A4 SLC2A1 ABCB4 SLC2A13 ABCG4 SLC2A10 ABCC4 SLC12A4 SLC38A2 ABCC10 SLC9A7 SLC20A2 SLC52A2 SLC39A9 SLC7A7 SLC7A6 SLC38A6 SLC11A1 SLC13A3 SLC16A2 SLC6A15 SLC4A11 ATP1B1 SLC3A1 SLC6A8 SLC52A3 SLC7A10 SLCO1C1 ABCG1 SLC12A9 SLC38A1 SLC16A1 SLC44A2 SLC41A1 SLC1A5 SLC39A5 SLC3A2 SLC18B1 SLC22A5 SLC26A1 SLC6A1 SLC9A1 SLC39A1 NIPAL3 ATP9A ABCA4 SLC36A1 SLC17A5 SLCO2A1 SLC13A4 SLC26A11 SLC24A3 SLC43A3 SLC22A23 SLC30A5 SLC39A3 NIPAL2 SLC26A8 ABCA3 SLC12A6 SLC27A4 SLC9A6 ATP2B4 SLC43A2 SLC29A2 SLC11A2 SLC9A5 SLC5A5 ATP1A1 ATP2A2 SLC30A1 SLC44A4 SLC6A12 SLC67A1 SLC39A2 SLC46A1 SLC28A3 PDZD11 NIPA1 ATP11C SLC41A3 SLC6A6 SLC2A9 SLC26A7 SLC10A3 SLC9A9 SLC4A2 ABCC3 SLC49A3 CDC50A SLC35G1 ATP2C2 SLC39A14 SLC22A15 SPNS3 SLC1A3 MFSD2A SLC29A1 SLC22A8 SLC45A4 SLC1A4 ABCG2 SLC66A3 SLC39A11 SLC50A1 SLC2A12 SLC6A17 SLC16A7 ABCA9 SLC4A8 SLC38A3 SLCO2B1 SLC16A13 SLC26A2 ATP4A ATP9B FLVCR2 ABCA7 SLC35F5 SLC22A7 SLC4A7 SLC16A11 SLC39A6 ABCG5 SLC4A10 SLC7A2 SLC2A8 FXYD1 XPR1 ABCA2 SLC7A5 SLC39A8 ATP1A2 ATP2B1 SLC29A4 SLC7A4 ATP10D SLC39A4 ATP1B3 ABCC9 SLC28A2 SLC31A1 SLC24A4 SLC12A7 SLC66A2 SLC29A3 ATP8B2 SLC44A1 ANKH SLCO4A1 SLC10A6 SLCO3A1 SLC16A6 SLC47A1 SLC20A1 SLC19A1 SLC4A5 ATP2B2 SLC15A2 SLC44A3 ATP8A1 SLC10A7 SLC2A5 SLC12A2 SLC30A3 SPNS2 SLC7A1 ATP2B3 SLC22A17 ABCC6 SLC15A1 SLC39A12 SLC19A2 ABCC1 SLC10A4 SLC27A1 ABCA5 NIPA2 SLC5A2 SLC41A2 ATP7A SLC16A8 SLC5A6 ATP11A SLC16A3 SLC39A10 SLC24A5 SLC6A20 MAGT1 SLC2A4 ATP10A SLC23A2 SLC43A1 ABCC5 ABCB6 SLC60A2 SLC4A3 ATP11B SLC38A7 SLC38A11 SLC61A1 ABCA1 SLC7A8 ABCC8 SLC30A4 SLC6A9 SLC31A2 SLC16A10 ATP1B2 SLC16A12 SLC26A6
Column: 12987_2022_335_MOESM1_ESM.xlsx-Sheet_4_FACS-Unnamed_1
Caption: the choroid plexus transcriptomic profile, we compared that obtained from the rat (Additional file **1**)  Additional file 1. Lists of RNAseq data

Genes (139): SLC22A15 ATP9A SLC43A2 ATP2B1 SLC31A2 SLC29A2 SLC15A2 SLC22A23 SLC41A3 NIPA1 SLC49A3 SLC44A1 SLC66A2 SLC29A4 SLC44A4 SLC12A6 SPNS3 SLC41A2 ATP2B2 MFSD2A ATP8B2 SLC52A3 SLC26A11 SLC2A4 PDZD11 SLC26A1 SLC19A1 SLC39A12 SLC16A10 SLC16A13 ATP9B SLC16A11 SLC39A11 SLC26A2 SLC9A9 ATP10D SLC23A2 SLC12A2 SLC9A1 SLC38A6 SLC7A7 SLC7A4 SLC36A4 SLC13A4 SLC6A1 SLC30A5 SLC29A1 NIPAL2 SLC66A3 TCIRG1 MBD1 SLC39A6 SLC38A7 SLC38A3 SLC29A3 SLC10A4 SLC22A17 ATP7A SLC60A2 SLC67A1 SLC15A1 SLC9A6 SLC5A6 SLC39A10 SLC2A1 SLC24A5 SLC16A2 SLC22A7 SLC2A13 SLC35G1 SLC47A1 SLC39A5 SLC39A14 SLC50A1 SLC13A3 ATP10A SLC3A1 SLC6A15 CDC50A SLC44A3 SLC1A4 SLC28A3 SLC27A4 SLC22A8 SLCO3A1 LAT2 ATP2B4 SLC39A1 NIPAL3 FXYD1 SLC39A8 ATP11C SLC6A6 SLC38A11 FLVCR2 SLC24A3 SLC12A7 SLC9A7 SLC12A4 SLC46A1 SLC2A5 SLC16A7 SLC6A17 XPR1 SLC4A8 SLC30A1 SLC35F5 SLC30A3 SLC10A7 SLC20A2 SLC30A4 ATP11B ABCG2 ATP11A SLCO2A1 SLC9A5 SLC24A4 SLC4A10 SLC1A3 NIPA2 ATP2A2 ATP2C2 ATP8A1 SLC2A12 SLC5A2 SLC39A9 SAT1 SLC44A2 ATP2B3 SLC16A12 SLC6A12 SLC38A2 SLC5A5 SLC6A20 SLC27A1 SLC4A3 SLC28A2 SPNS2 MAGT1
Column: 12987_2022_335_MOESM1_ESM.xlsx-Sheet_4_FACS-Unnamed_2
Caption: the choroid plexus transcriptomic profile, we compared that obtained from the rat (Additional file **1**)  Additional file 1. Lists of RNAseq data

Genes (87): KCNN1 KCNJ12 P2RX6 KCNG2 KCNQ1 TRPA1 KCNS3 SCNN1A KCNN4 KCNN3 KCNK13 ORAI3 P2RX3 GJD3 KCNT1 CLCN2 KCNA5 KCNK6 KCNK12 CLCN3 KCNK5 GRID1 GJC2 KCNJ13 KCNA1 ORAI1 KCNH1 GJA4 GRIK4 GRIA4 ASIC2 GJB2 HCN2 KCNC3 AQP1 TRPC1 GJC1 KCNB1 ORAI2 PIEZO2 GJB6 KCNJ14 CLCN6 P2RX7 GABRD CHRNA4 KCNJ4 AQP11 TRPM4 PANX2 TRPM2 KCNG1 MCOLN1 AQP4 KCNK1 GRIK5 GABRR2 HVCN1 KCNJ2 GRIN3B TRPM3 CHRNB1 CACNA1G KCNJ11 PANX1 TRPM7 KCNJ8 P2RX1 TRPV4 KCNK16 TRPC6 PKD2 CLCN5 CLCNKB CLCN4 KCNS1 TRPC3 TRPV2 PKD2L2 KCNH2 GJA1 P2RX4 PIEZO1 KCND1 TRPV1 ANO1 CACNA1H
Column: 12987_2022_335_MOESM1_ESM.xlsx-Sheet_5_FACS-Unnamed_1
Caption: the choroid plexus transcriptomic profile, we compared that obtained from the rat (Additional file **1**)  Additional file 1. Lists of RNAseq data

Genes (59): GJC2 CLCN3 GJD3 P2RX1 GRIN3B P2RX6 KCNK1 CLCN5 CLCN4 ORAI2 PKD2L2 KCNA5 KCNN3 TRPM7 TRPM2 ORAI1 KCNA1 KCNC3 KCNK16 KCNN1 TRPV1 KCNK12 CHRNA4 P2RX4 GRIK5 TRPM4 GRID1 KCNK13 KCNG2 PKD2 ASIC2 KCNK6 KCNV2 TRPC1 MCOLN1 TRPM3 KCND1 KCNJ4 AQP4 TRPC6 AQP11 TRPV2 TRPC3 KCNS3 KCNN4 KCNG1 KCNJ12 ORAI3 KCNT1 GRIK4 ANO1 GRIA4 TRPV4 KCNK5 P2RX3 AQP1 P2RX7 KCNG3 HCN2
Column: 12987_2022_335_MOESM1_ESM.xlsx-Sheet_5_FACS-Unnamed_2
Caption: the choroid plexus transcriptomic profile, we compared that obtained from the rat (Additional file **1**)  Additional file 1. Lists of RNAseq data

Genes (103): SLC51B SLC5A2 SLC30A2 SLC38A2 SLC22A15 SLC3A1 ABCB6 SLC6A18 SLC6A8 CDC50A SLC40A1 SLC16A14 ATP7A SLC44A1 SLC13A1 ABCB4 SLC4A4 ATP1B3 SLC22A6 SLC2A5 PDZD11 SLC38A6 SLC12A8 SLC2A2 SLC15A2 SLC5A12 SLC17A4 SLC16A4 SLC39A9 SLC24A5 SLC23A1 SLC39A8 SLC26A1 SLC6A19 SLC22A23 SLC19A1 SLC35F2 SLC50A1 SLC34A1 SLC5A6 SLC5A9 SLC22A1 ABCB11 SLC1A2 SLC30A5 SLC17A2 SLC7A9 SLC1A1 SLC12A3 SLC39A10 SLC23A3 NIPAL2 ABCA1 NIPA2 SLC17A5 SLC12A1 SLC7A7 SLC13A3 MAGT1 SLC5A10 SLC19A3 ATP2A2 SLC51A SLC22A2 SLC4A7 ABCA4 SLC38A3 SLC13A2 SLC22A12 SLC3A2 ATP1B1 SLC30A4 SPNS2 SLC16A6 RHCG SLC9A3 SLC10A5 SLC17A3 SLC5A8 ATP1A1 XPR1 ATP11A SLC20A1 ATP2B1 ATP11B SLC11A2 SLC7A13 SLC12A6 SLC18B1 ABCG2 SLCO4C1 SLC31A1 SLC22A8 SLC16A1 ATP11C FXYD2 SLC16A12 SLC22A5 SLC12A2 SLC7A8 SLC39A3 SLC47A1 SLC14A1
Column: 12987_2022_335_MOESM1_ESM.xlsx-Sheet_7_PT-Unnamed_1
Caption: the choroid plexus transcriptomic profile, we compared that obtained from the rat (Additional file **1**)  Additional file 1. Lists of RNAseq data

Genes (74): SLC51A SLC6A19 SLC22A8 SLCO4C1 SLC3A1 PDZD11 SLC39A8 SLC44A1 SLC19A1 SLC34A1 SLC22A15 SLC14A1 SLC13A1 SLC30A4 SLC23A1 XPR1 SLC24A5 SLC2A2 LAT2 ATP11A ATP11B FXYD2 SLC13A3 SLC22A12 SLC5A6 SLC50A1 SLC39A10 ATP2B1 SLC12A2 SLC5A2 SLC47A1 SLC23A3 ATP7A SLC16A14 SLC38A6 SLC51B SLC38A3 SLC5A10 ATP2A2 SLC39A9 ATP11C SLC5A12 SLC12A6 SLC17A3 SLC4A4 RHCG SLC5A8 SPNS2 SLC38A2 SLC15A2 SLC30A5 SLC35F2 SLC22A23 CDC50A SLC12A3 SLC7A13 NIPA2 SLC12A1 SLC2A5 NIPAL2 SLC17A2 SLC12A8 SLC13A2 SLC1A2 SLC30A2 SLC7A7 MAGT1 SLC1A1 SLC40A1 ABCG2 SLC26A1 SLC9A3 SLC5A9 SLC16A12
Column: 12987_2022_335_MOESM1_ESM.xlsx-Sheet_7_PT-Unnamed_2
Caption: the choroid plexus transcriptomic profile, we compared that obtained from the rat (Additional file **1**)  Additional file 1. Lists of RNAseq data

Genes (27): GJB2 PANX2 MCOLN3 KCNJ16 CLCN4 CLCNKA KCNJ15 AQP3 TRPV1 CHRNB1 CLCN6 HCN3 CLCNKB CFTR KCNJ1 AQP7 GRIK2 TRPM6 MCOLN1 GABRP AQP1 AQP4 GJA1 P2RX4 GJB1 PKD2 TRPM7
Column: 12987_2022_335_MOESM1_ESM.xlsx-Sheet_8_PT-Unnamed_1
Caption: the choroid plexus transcriptomic profile, we compared that obtained from the rat (Additional file **1**)  Additional file 1. Lists of RNAseq data

Genes (15): P2RX4 TRPM6 AQP1 CFTR HCN3 AQP4 TRPV1 MCOLN1 AQP7 AQP3 MCOLN3 TRPM7 CLCN4 PKD2 GRIK2
Column: 12987_2022_335_MOESM1_ESM.xlsx-Sheet_8_PT-Unnamed_2
Caption: the choroid plexus transcriptomic profile, we compared that obtained from the rat (Additional file **1**)  Additional file 1. Lists of RNAseq data

Genes (108): GPR88 FZD4 FZD1 GPR137 VIPR2 EDNRA ADRB1 APLNR P2RY2 ADGRG6 LGR4 ADORA2A PTAFR ADGRL3 GPR4 GPR146 GPR153 TAS1R1 P2RY6 CCRL2 CX3CR1 CXCR4 ADGRA3 LPAR1 HCAR2 S1PR1 ADGRV1 TBXA2R EDNRB P2RY14 GPR31 ADGRE1 ADGRG1 TPRA1 ADRA2C CXCR3 ADRB2 GPR107 GPR34 AVPR1A CCR10 GPR84 PTGER1 GPR183 PTH1R GPRC5B ADGRA2 GPR171 PTGIR ADGRF5 S1PR3 GPR68 PTGER4 GABBR1 FZD3 CRHR2 CCR7 GPER1 CCR5 FZD5 ADGRL2 GPR157 ADRA1B C5AR2 GPR162 F2R GPR37 C5AR1 GPRC5C P2RY12 ADGRD1 CMKLR1 HTR2C GPR65 ADGRL1 FZD9 ADGRB2 NTSR2 HTR2B FZD8 CHRM1 ADCYAP1R1 ADORA2B GPR75 OPN3 FZD2 CALCRL GPR160 S1PR2 ADGRE5 F2RL1 C3AR1 ADGRL4 SMO LPAR2 FZD7 GPR18 LPAR3 GPR161 LPAR6 CELSR2 ADORA1 P2RY4 CNR2 HCAR1 ADRA1A ACKR3 FZD6
Column: 12987_2022_335_MOESM1_ESM.xlsx-Sheet_9_GPCRs-Unnamed_1
Caption: the choroid plexus transcriptomic profile, we compared that obtained from the rat (Additional file **1**)  Additional file 1. Lists of RNAseq data

Genes (94): GPR37 ADGRV1 GPRC5C ADGRE1 GPR137 GPRC5B CHRM1 GPR88 P2RY4 ADGRA2 EDNRB CCRL2 LPAR3 CCR10 P2RY14 ADGRG1 GPR161 CMKLR1 APLNR ADGRA3 CNR2 PTGER1 GPR84 ADRB2 F2R ADGRF5 CX3CR1 ADGRL4 F2RL1 ADGRL2 P2RY2 TBXA2R TPRA1 ADGRL1 S1PR2 GPR4 CRHR2 C3AR1 CALCRL GPR162 GPR171 ADCYAP1R1 GPR107 PTGER4 EDNRA GPR18 S1PR1 CXCR3 P2RY12 GPR153 PTH1R GPR157 ADGRE5 TAS1R1 ADRA1B ADGRD1 S1PR3 LPAR2 ADORA2A PTGIR CXCR4 ACKR3 GPR65 FZD8 FZD6 ADGRG6 LPAR6 ADRA1A ADORA1 CCR5 PTAFR GABBR1 AVPR1A GPR146 LGR4 C5AR1 GPR68 LPAR1 ADRB1 ADRA2C CELSR2 C5AR2 ADORA2B ADGRB2 OPN3 NTSR2 HCAR1 ADGRL3 GPR183 GPER1 CCR7 GPR75 GPR34 P2RY6
Column: 12987_2022_335_MOESM1_ESM.xlsx-Sheet_9_GPCRs-Unnamed_2
Caption: the choroid plexus transcriptomic profile, we compared that obtained from the rat (Additional file **1**)  Additional file 1. Lists of RNAseq data

Genes (39): TIE1 LMTK2 AXL ERBB2 MERTK RYK EPHA7 ERBB4 KIT FGFR3 EGFR EPHA4 EPHB6 EPHA2 ROR1 TEK FGFR1 TYRO3 FLT4 FLT3 PDGFRB EPHB3 KDR LMTK1 IGF1R PTK7 MUSK NTRK2 PDGFRA CSF1R ROR2 EPHB4 FGFR2 INSR FLT1 EPHA1 DDR1 DDR2 EPHB2
Column: 12987_2022_335_MOESM1_ESM.xlsx-Sheet_10_RTKs-Unnamed_1
Caption: the choroid plexus transcriptomic profile, we compared that obtained from the rat (Additional file **1**)  Additional file 1. Lists of RNAseq data

Genes (35): ERBB2 ROR1 AXL DDR2 EPHA1 FLT3 EPHB2 EPHB6 RYK ERBB4 TIE1 TEK IGF1R LMTK1 FLT4 FLT1 LMTK2 NTRK2 EPHA4 EPHB4 EPHA2 CSF1R FGFR3 ROR2 TYRO3 EPHA7 MERTK KDR PTK7 EPHB3 EGFR KIT INSR MUSK FGFR1
Column: 12987_2022_335_MOESM1_ESM.xlsx-Sheet_10_RTKs-Unnamed_2
Caption: the choroid plexus transcriptomic profile, we compared that obtained from the rat (Additional file **1**)  Additional file 1. Lists of RNAseq data

Genes (275): TXK CAMKK1 STK25 PIM3 RIPK3 OXSR1 RIPK2 STK11 FER EIF2AK4 PRKCQ MAPK10 BTK MAP3K5 RAF1 NLK CSNK1E CDC42BPB TAOK3 ULK1 PIK3R4 TAOK1 CHUK MARK4 PRKD2 MAP3K4 JAK3 PAK5 PRKX CSNK1D MAP4K4 RPS6KB1 IRAK2 CSNK1A1 ATR MOK TBK1 CDC42BPG AKT1 ROCK1 STK40 BCKDK DCLK2 ATM BMPR1A TNIK STK16 LRRK1 DYRK2 NUAK2 TEC ILK MAP3K20 PDK1 GAK NIM1K STK10 RPS6KA4 YES1 CSNK1G3 MAP4K1 LATS1 MAPKAPK3 JAK1 SLK STK17B CDC42BPA BRSK1 TTBK2 GSK3A PTK2 CSNK1G2 RIPK1 STK36 ULK2 PRKCB ACVR2B BCR DAPK1 LRRK2 PDPK1 STK26 RPS6KA6 MAP3K12 MAPK12 LATS2 TSSK6 PRKD1 AMHR2 MAPK13 ROCK2 MAP3K1 MAPKAPK5 CAMK2D PLK4 MYLK PIM1 SYK WNK2 IKBKE DCLK1 ACVRL1 SNRK IRAK1 PAK6 LCK STK33 MAP2K3 TTBK1 MAP2K6 EIF2AK3 PRKD3 PDK4 PINK1 MAPK15 ARAF WNK4 ACVR1 CSNK2A1 MAP4K3 STK24 PASK GRK6 RPS6KA2 MARK3 PRKAA2 DMPK LIMK2 MAPK7 MATK RPS6KA1 PRKACA MAP3K14 SPEG GRK4 AKT2 SRC RPS6KA3 MAST3 PLK3 MAPK14 MAPK3 MKNK2 PLK2 MAPK8 SIK1 PKDCC CASK RIPK4 JAK2 PAK1 RPS6KA5 MAPK9 MAP4K2 IRAK4 SBK2 SGK3 GRK2 GSK3B ERN1 CAMKV MKNK1 MINK1 TYK2 SIK3 MYLK4 EIF2AK2 WNK1 MAST4 MAP3K10 HCK TNK1 STK38L WEE1 MAPK1 MAP2K1 MAP2K5 PRKCA CSNK2A2 IKBKB TAOK2 VRK3 CAMK2G PDK2 MAPK4 PTK2B PKN2 FASTK CLK3 IRAK3 FES FRK ABL2 CSK VRK2 NUAK1 MAP3K8 AAK1 STK35 MAP3K2 PRKCE PKN1 MARK1 SRMS VRK1 EIF2AK1 GRK5 KALRN DYRK3 PRKAA1 LYN ULK4 TGFBR1 RPS6KB2 PAK4 UHMK1 MAP2K2 PDK3 CAMKK2 FAM20C MAPK6 BRAF PRKCH DSTYK TESK1 TESK2 DAPK3 CILK1 DYRK1A SBK1 KSR2 PRKCD GRK3 MAPKAPK2 PDIK1L BMPR2 MAK MTOR HIPK3 MAP3K13 MAP4K5 MAP3K21 FGR PRKDC ACVR1B MAP2K7 ACVR2A PRKCI HIPK4 HIPK1 TNK2 CSNK1G1 BRSK2 ULK3 STK39 PHKG2 MLKL TRIO PIM2 MAP2K4 MAP3K11 TGFBR2 WNK3 TSSK3 MAP3K3 CAMK1 MAP3K9 AKT3 SGK1 LIMK1 MARK2 PRKCZ PRKACB FYN MAST2
Column: 12987_2022_335_MOESM1_ESM.xlsx-Sheet_11_Kinases-Unnamed_1
Caption: the choroid plexus transcriptomic profile, we compared that obtained from the rat (Additional file **1**)  Additional file 1. Lists of RNAseq data

Genes (239): TAOK2 BMPR1A DAPK1 PDIK1L MAPK7 PRKACA MATK PDK3 ATM GRK6 RIPK3 TTBK1 STK10 MAPK1 ABL2 PAK5 JAK1 PLK4 MARK4 ULK4 CSNK1G2 STK25 CAMK1D MAP2K6 TBK1 MAPK14 DAPK3 JAK2 MYLK4 ULK3 PAK1 PHKG2 MAP3K19 SBK2 PRKD3 OSR1 JAK3 MAK ACVRL1 DSTYK TESK1 SPEG CILK1 CAMKV CAMKK1 FAM20C WNK1 STK39 STK36 HIPK1 SYK TXK STK40 CSK BRAF IRAK1 LYN DCLK1 EIF2AK2 PRKD1 HCK ERN1 MAP2K5 STK11 MARK1 LCK ULK2 UHMK1 PKN1 DYRK3 DYRK2 MAPK9 CHUK PTK2B NUAK1 TGFBR1 MAPK8 KSR2 VRK2 STK24 PDPK1 MAP2K2 CAMKK2 MAP4K5 RIPK1 WNK2 FRK MAPK13 PKN2 SRMS MAPK6 ARAF STK35 PKDCC IKBKB RAF1 ABL1 ATR WNK3 STK38L BMPR2 LATS2 AKT2 ROCK2 TNK2 SLK MAPKAPK3 MAP4K3 BCR AKT3 FER PRKCB HIPK3 PIM3 LIMK1 YES1 STK17B DMPK PLK2 MAP3K7 IKBKE GRK3 NLK PRKCI TEC ACVR2B PAK4 FYN AAK1 LRRK2 PDK2 AKT1 GSK3B MAP3K4 MAP2K7 MYLK STK33 KALRN PIM2 PRKCA TYK2 MOK MAP2K1 PRKACB PLK3 FGR MAP2K3 NUAK2 PRKCE SBK1 MAST3 SGK1 MAPK3 EIF2AK3 NIM1K IRAK2 ACVR2A TSSK6 LRRK1 MAP2K4 CLK3 CAMK2G MKNK1 GSK3A WNK4 TESK2 ULK1 BRSK1 TTBK2 FES MAP3K3 LIMK2 GRK5 IRAK4 TNIK DCLK2 HIPK4 CDC42BPA EIF2AK1 SNRK PINK1 MARK3 FASTK STK26 SRC PASK MAPK12 MKNK2 MAPK4 GRK2 MTOR WEE1 MAP3K5 BCKDK BTK DYRK1A PIM1 CDC42BPB STK16 MAST2 RIPK2 MARK2 EIF2AK4 ACVR1 ACVR1B GRK4 MAP3K1 MAPK15 CDC42BPG AMHR2 PDK1 CASK PRKD2 TGFBR2 MAPK10 CAMK2D TSSK3 PRKX VRK1 SIK1 MINK1 TRIO PAK6 VRK3 MLKL TNK1 PTK2 PIK3R4 BRSK2 GAK SIK3 PDK4 LATS1 IRAK3 RIPK4 PRKCD MAST4 PRKDC SGK3
Column: 12987_2022_335_MOESM1_ESM.xlsx-Sheet_11_Kinases-Unnamed_2
Caption: the choroid plexus transcriptomic profile, we compared that obtained from the rat (Additional file **1**)  Additional file 1. Lists of RNAseq data

Genes (114): PTPN9 PPP1CB PTP4A2 PDP2 EYA2 CTDNEP1 PPP2CA DUSP14 PTPN11 PPP3CC PPM1E EPM2A PTPMT1 PTPRB DUSP16 MTMR2 MDP1 MTMR4 CDC14B DUSP18 PTPRK ACP1 PPM1G UBASH3B PTPN14 DUSP5 PTP4A1 PPP5C DUSP23 DUSP15 DUSP22 PPM1L DUSP3 CPPED1 PTPRF PTPN2 SSH3 PPP3CB CTDP1 PTPRA CTDSPL2 PTPRO PPP3CA PTPRG PTP4A3 EYA4 PPTC7 MTMR7 PGAM5 DUSP12 PTPRM PTPN3 EYA3 PGP PDXP CTDSP1 PTEN CDC25A RPAP2 PTPRC PDP1 UBLCP1 PPP2CB PTPRU PPM1H DUSP11 PTPRJ ILKAP PTPRE PPM1N PTPN21 DUSP10 DUSP7 MTMR6 MTMR3 CTDSP2 PPM1A CDKN3 PHLPP2 CDC25B DUSP8 MTMR14 PPP4C PHLPP1 PPM1D PPM1M PTPRZ1 PTPN18 PTPN12 PTPRN2 PPM1B PTPRS PPP6C PTPRR PPM1F DUSP6 DUSP1 PTPN4 PTPDC1 PTPN23 PPM1K CDC14A SSH1 SSH2 PTPN1 MTM1 PPP1CC DUSP28 PPP1CA PTPRD MTMR1 PTPN6 EYA1 DUSP19
Column: 12987_2022_335_MOESM1_ESM.xlsx-Sheet_12_Phosphatases-Unnamed_1
Caption: the choroid plexus transcriptomic profile, we compared that obtained from the rat (Additional file **1**)  Additional file 1. Lists of RNAseq data

Genes (105): PDP1 PPM1L MTMR6 PDXP DUSP19 PTPN9 DUSP23 MTMR14 CTDSP1 MTMR2 CDC14B PTPN1 PTPN6 EYA4 PPM1A SSH3 PPP1CB CDC14A PPM1N DUSP12 MTM1 PTP4A3 CTDNEP1 UBLCP1 PTPA SSH1 DUSP3 PTPN2 DUSP16 CPPED1 PTPN4 PHLPP2 DUSP28 CTDSPL2 PTPN3 PTP4A1 PTPRR MDP1 PTPRC PPP1CA ILKAP PTPN23 EYA2 PPM1B CDKN3 PTPN14 UBASH3B PPM1F PPM1K PGAM5 PTPRN2 DUSP1 DUSP14 PTP4A2 DUSP11 MTMR4 MTMR3 PPM1D RPAP2 PTEN PTPN18 PTPRF EPM2A PTPRA DUSP7 PPM1H DUSP22 PPM1M PHLPP1 DUSP8 PTPN21 DUSP6 SSH2 PTPRJ CDC25B EYA3 PPTC7 PTPDC1 PTPRG DUSP18 CDC25A PPM1G MTMR7 PTPRD PPM1E PTPRM PTPRK PTPN11 PDP2 PTPN12 PPP1CC PTPRE EYA1 DUSP10 PTPRB CTDSP2 ACP1 PGP DUSP5 PTPRU CTDP1 PTPRS DUSP15 PTPRO MTMR1
Column: 12987_2022_335_MOESM1_ESM.xlsx-Sheet_12_Phosphatases-Unnamed_2
Caption: the choroid plexus transcriptomic profile, we compared that obtained from the rat (Additional file **1**)  Additional file 1. Lists of RNAseq data

Genes (18): PDE5A PDE4DIP PDE9A PDE4D PDE3B PDE4B PDE8A PDE7B PDE1A PDE3A PDE6G PDE1B PDE2A PDE6D PDE7A PDE12 PDE4A PDE10A
Column: 12987_2022_335_MOESM1_ESM.xlsx-Sheet_13_PDEs-Unnamed_1
Caption: the choroid plexus transcriptomic profile, we compared that obtained from the rat (Additional file **1**)  Additional file 1. Lists of RNAseq data

Genes (17): PDE4A PDE10A PDE4B PDE8A PDE12 PDE4D PDE6G PDE1B PDE7A PDE7B PDE2A PDE3B PDE5A PDE6D PDE9A PDE1A PDE3A
Column: 12987_2022_335_MOESM1_ESM.xlsx-Sheet_13_PDEs-Unnamed_2
Caption: the choroid plexus transcriptomic profile, we compared that obtained from the rat (Additional file **1**)  Additional file 1. Lists of RNAseq data

Genes (11): ADCY9 ADCY7 ADCY6 ADCY4 GUCY1B1 GUCY1A2 GUCY1A1 ADCY5 ADCY3 NPR2 NPR1
Column: 12987_2022_335_MOESM1_ESM.xlsx-Sheet_14_Cyclases-Unnamed_1
Caption: the choroid plexus transcriptomic profile, we compared that obtained from the rat (Additional file **1**)  Additional file 1. Lists of RNAseq data

Genes (10): GUCY1B1 ADCY6 ADCY7 ADCY5 ADCY4 GUCY1A2 ADCY9 ADCY3 NPR1 GUCY1A1
Column: 12987_2022_335_MOESM1_ESM.xlsx-Sheet_14_Cyclases-Unnamed_2
Caption: the choroid plexus transcriptomic profile, we compared that obtained from the rat (Additional file **1**)  Additional file 1. Lists of RNAseq data

Paper: PMC9166438
